Gene lists read by software from the paper's tables and supplementary files (Rummagene). Names were converted to human gene symbols, whatever the organism studied; row order is not kept.

Genes (71): IL21, HYOU1, C1R, MPO, CD247, BTN3A1, SKAP1, CXCR1, C1S, SERPIND1, NRGN, CXCL8, CFH, CRP, LBP, PRTN3, CTSG, HP, C8A, CXCR2, SERPINA5, HLA-DRB4, PF4, IL6, TRAF6, HRG, CFP, APC, CEACAM1, HLA-DRB1, CD276, CD2, ELANE, RAC1, CD177, LRG1, LCK, NCOR2, C1QBP, DEFA1, CCL2, SAA2, CD274, UMOD, CREB3L3, TYROBP, CCL27, IFNG, MMP25, CPN1, STAT3, HBD, PRG3, CXCL10, HLA-DRA, LGALS3BP, CKM, C6, IL20, AKT1, C5, ZAP70, GP1BA, SAA1, CD4, CARD11, CFB, IGLL1, HLA-DRB5, AZU1, FYN
Column: pr0c00771_si_003.xlsx-S1_1_Altered_proteins-Unnamed_1

Paper: PMC7805606
